Gene lists read by software from the paper's tables and supplementary files (Rummagene). Names were converted to human gene symbols, whatever the organism studied; row order is not kept.

Genes (16): HLA-DRA CD79A CD86 ITGAM MRC1 CEACAM8 CD8B ITGAX IRF5 NRP1 HLA-DPA1 HLA-DQB1 VSIG4 PTGS2 HLA-DPB1 MS4A4A
Column: main.nxml-Table_2-Immune_cells

Genes (7): CAVIN2 ABLIM3 GABRE OAS3 MUC1 TMEM40 LAMB1
Column: mmc2.xlsx-S1-Supplement_Table1_Lasso_regression_analysis_for_the_genes_in_NB_metastasis

Genes (6): ADAMDEC1 CXCL10 SPON1 MLNR PPP1R17 SYBU
Column: mmc2.xlsx-S1-Unnamed_1

Genes (10): ESM1 CAVIN2 TF CXCL12 CCL15 OASL ENKUR CLDN5 ABLIM3 LIFR
Column: mmc2.xlsx-S3-Supplement_Table3_The_random_forest_algorithm_for_identif_the_most_important_gene_involved_in_the_NB_metastasis

Genes (8): DNAH3 PLAT FRZB EGFLAM RAB27B ISG15 IRF7 LAMB1
Column: mmc2.xlsx-S3-Unnamed_1

Genes (9): VCAM1 ITGA3 ABLIM3 TWIST1 CDH3 ZEB1 ITGA8 GAPDH KRT19
Column: mmc2.xlsx-S6-List_of_primers_used_in_this_study

Paper: PMC11031727
